Paper: PMC6211324
Source: Rummagene, which extracts columns of genes from supplementary tables. Genes are given as human symbols even where the study used another organism, and not in the table's order.

Column: HEP4-2-1392-s003.xlsx-Table_S3-Unnamed_2; HEP4-2-1392-s002.xlsx-Table_S2-Unnamed_2
Caption: Click here for additional data file
Genes (114): AXL CCDC71L AQP3 RBP4 HGF CCNB1 PRSS8 ACADL UGT2B28 QDPR C9orf72 LRRC1 A2M SLC39A13 ENDOD1 SLC23A2 MGAT4A ZMAT3 STX6 RAB25 CD109 BTBD19 COMT AKR1D1 CXCL14 MTF2 ETFDH GJB2 FAM149A MTUS2 TFPI2 RSPO3 LIFR ITGA9 PLXND1 DKK1 CALU CRHBP CALD1 MXRA5 NNMT UPF3B SAMD4A CTPS2 SYTL5 TRIB1 TTR RGS5 DLC1 ORC6 MAP2K4 CBX2 PXDC1 RELN SLC1A4 RAP2A CREM SEPTIN8 IRF6 PTN CEBPA SPINK1 IGF2BP3 MXRA8 TNFSF4 PCDH17 DHTKD1 BMP5 RADX LOXL2 TF TRAM1 SYNE1 TPK1 CPD RAMAC ADAMTS2 LAMC1 TCAIM CCN1 GABRP FRMD4B ANK3 SOWAHA ARAP2 ST3GAL6 KALRN KYNU NACC2 SPIN4 EDNRB PLSCR4 SAT1 SVEP1 RIPK4 LPAR1 KLB SOCS5 MGST2 TRIM24 DNMT3A IGSF3 TNRC18 HEY1 GPC3 GNAZ LCORL SUCO SLITRK6 FREM2 LEF1 MDK CLEC1B GIT2

Column: HEP4-2-1392-s004.xlsx-Sheet1-Gene_Symbol
Caption: Click here for additional data file
Genes (113): KYNU MTUS2 TRAM1 PTN IGSF3 STX6 GABRP CXCL14 PLXND1 GPC3 MDK TFPI2 PLSCR4 AKR1D1 DLC1 RBP4 SYTL5 CEBPA CALD1 DHTKD1 SVEP1 RELN SEPTIN8 SUCO MGST2 TCAIM LOXL2 RIPK4 LIFR FAM149A COMT FREM2 LPAR1 ETFDH DNMT3A LAMC1 UPF3B BMP5 CBX2 NNMT CRHBP AQP3 PXDC1 RAB25 CD109 CREM RGS5 GNAZ TF CLEC1B SLC23A2 SAMD4A ENDOD1 SYNE1 ADAMTS2 MGAT4A IGF2BP3 LRRC1 QDPR RADX ARAP2 LEF1 CALU ZMAT3 GJB2 HGF ANK3 CCDC71L ITGA9 ACADL GIT2 RAMAC IRF6 MXRA8 DKK1 KALRN A2M C9orf72 MAP2K4 SPIN4 BTBD19 HEY1 PCDH17 SLC39A13 KLB UGT2B28 FRMD4B PRSS8 CTPS2 TRIB1 RAP2A CPD AXL TNFSF4 SOWAHA SLITRK6 TRIM24 TPK1 LCORL NACC2 CCNB1 ST3GAL6 SOCS5 ORC6 EDNRB RSPO3 SLC1A4 MTF2 TTR MXRA5 CCN1 SPINK1 SAT1

Column: HEP4-2-1392-s004.xlsx-Sheet1-Alias
Caption: Click here for additional data file
Genes (116): SIVA1 CLCF1 ITGAE RAPGEF2 EIF4H POLR1A PAFAH1B2 RPL7 OR2H1 PLXNB1 ILF2 PJA2 PLA2G15 UBE2V1 ABCB4 DCAF7 TRMT1 CAV3 SCNN1G ADAMTS2 TSKU S100B XPA UBB GADD45B CYP4F8 TYR IPO5 SNRPA MCM3 CCL2 COL14A1 PFKP ERLEC1 CYFIP2 PF4V1 TM9SF4 MFAP3 MAP4K4 SMAD6 ZFYVE16 ZBED1 SALL1 BEST1 ASIC3 SRRM2 S100A10 MARF1 LBR SIRT5 CETN2 SERPINB6 SHB PDCD2 SMARCAD1 CX3CL1 OTUB1 UPF2 DIMT1 WNT8B SMG5 SLC11A2 RPS6KB1 FBH1 ARIH1 NUSAP1 SULF1 BUD13 ZDHHC18 OR2B6 PKP2 H2AC18 MORF4L1 LGALS3 FST NTF4 THAP1 SCP2 MYO1A ST8SIA5 C8orf76 MRPL58 AMZ2 ERAL1 PIK3R5 APOBEC3C CLIP1 SDHC CCL20 ARFGAP3 TNPO1 ISG15 LRRC8E SLC7A3 H3C8 NNT COPS5 SOCS5 RPS15 NELFB PAX9 NEO1 PSG1 ICAM4 XCL1 DUSP26 KCNJ12 PRKCSH CD101 PLAAT3 SCG2 FADS3 MED13 NTPCR CCL23 EVI5

Column: HEP4-2-1392-s001.docx-6-Gene_symbol
Caption: comparisons of contrast groups. These genes were grouped into five gene sets (Supporting Table **S1**)  Click here for additional data file
Genes (17): TNFSF4 TRIM24 LEF1 IGF2BP3 RAMAC CBX2 NACC2 SLC39A13 LAMC1 CALU ORC6 RADX LRRC1 DKK1 CTPS2 MTF2 GNAZ
